Paper: PMC9701233 (part 2 of 4)
Gene lists read by software from the paper's tables and supplementary files (Rummagene). Names were converted to human gene symbols, whatever the organism studied; row order is not kept.

Column: 42003_2022_4264_MOESM3_ESM.xlsx-Stroma_1-Unnamed_0
Caption: renal disease. To generate kidney organoids to model TGFβ responses, we adapted the protocol of**1**  Supplementary Data 1
Genes (511): RPL23, TNNT1, HMGB2, CCN1, REV1, SEC11A, EIF5B, MXD4, RPL35, HSP90AA1, RGCC, CAPN6, NEXN, MOXD1, CDH11, RTL8C, RBMX, MAN2A1, NEB, CCND1, IRF2BP2, MGST3, ITM2A, SCX, TMEM131L, DDAH2, CECR2, PAX7, SMC5, MAP1B, RAB34, ITM2C, COL1A1, NDUFS4, RGS4, TMEM97, FARP1, ZFHX3, SAT1, MAGI1, USP46, FZD4, NEFM, TNFRSF19, RFX4, CSRNP3, EFNB2, TXN, MT-CO2, RFLNB, COL6A3, APCDD1, MT-ND3, RARS1, BSG, LGALS1, SETD2, MYO10, SMC6, BMPR2, PAPSS1, PRICKLE1, TCEAL9, CLIC1, RSPO3, SBK1, QPRT, PMEPA1, AMOT, MSI2, PRMT1, DLK1, NT5DC2, VAMP5, PEA15, SLITRK4, TULP4, CKB, PTPN13, PDLIM3, LGR4, DACH1, ZIC2, FMNL3, SNRPB2, SH3BGR, RPS20, RPS16, CKS2, MSMO1, LTBP4, CNTNAP2, ATP2B1, SEC61B, ENAH, PTN, QKI, CRABP2, IGDCC3, C1QTNF4, TCF7L2, EZR, COL5A1, GLIPR2, HNRNPM, H3-3B, GYPC, MSRB2, AP2A2, HMGCS1, TNNI1, TCEAL8, FN1, RPL7, PSAP, JAM2, FHL3, H4C3, RPS11, RRBP1, CSRP1, ACTN1, DBN1, CHD7, CPE, NFIB, TNKS, TPM1, COL8A2, TP53I3, MDK, LAMC1, ISLR, ADAMTSL2, FRZB, H1-10, COL1A2, SH3BGRL3, PSIP1, GSTA4, ODC1, AKR1C2, TLN1, SGCD, CNKSR3, CDH2, LDLRAD4, UQCRQ, LIMA1, LOXL1, NR2F1, AKAP12, KIF21B, DCC, ACSL3, DST, FGF13, SLF2, ATP5MC2, TMSB10, ADAMTS6, OGN, PKDCC, UNCX, LSAMP, ENC1, NEDD4L, PGF, MT-ND4, NELL2, ZNF704, MT-CO1, SLC25A6, AP1S2, GADD45B, DAB1, RPS3, SPARC, ISYNA1, RPL21, MSX1, LRP5, KDELR1, APBB2, VCP, HOXA9, CDKN1C, GAPDH, APLP1, PJA2, COL6A2, PLTP, HDIP1, HMGB3, HMGB1, KDM1A, CAND1, EIF1B, HES6, ZNF106, RPLP2, POU3F2, CD24, TUBB2A, NEFL, MEST, CITED2, RPS9, PITX2, ALCAM, MAP1A, FSTL1, SVIL, BST2, FZD3, SH3BGRL, OLFML3, GAP43, TGFB1I1, FRMPD1, CCND2, CEMIP2, TMBIM6, SKIL, RPL36A, VCAN, COL22A1, RYBP, STK26, TMEM119, SPATS2L, HP1BP3, RYR3, ZCCHC24, SEC31A, PLEKHA5, RPL37A, EMP2, NICOL1, TUBB2B, RPL18A, NLRP1, SF3B1, SYNCRIP, TGFB2, KREMEN2, STC1, ITGB1, LY6H, TSC22D1, OSBPL8, PON2, MN1, RPL23A, PDLIM4, GNG11, DSP, NRK, ZFHX4, SOX11, PITX3, HIF1A, RBMS1, PREX1, RPL27A, EML4, SPRY1, JMJD1C, PRRC2B, RGS2, CHD3, SULF2, CALD1, NEDD9, HLA-A, PCSK1N, HMGA1, RPL38, DCN, TGFBR2, FHL1, SAMD11, SLC16A9, EEF1D, FGF9, RASL11B, PDHA1, COL2A1, ACTG2, C1orf54, TAGLN, EIF3A, ZNF48, HNRNPA1, CDON, VGLL4, CNBP, NEK6, TPM2, ST6GAL2, RAB30, RACK1, ANO10, NAV2, CSRP2, TLE5, SIX1, CNN2, PPP1R14B, NOVA1, CCDC160, ATP1B1, RPL27, MEX3A, OAF, RPL28, FST, LMO4, LRIG1, NHERF2, CDH6, CYBA, GNAS, WBP1L, GPC3, GPX7, CCDC34, CDK6, LYPD1, HDLBP, ARL6IP5, MAP4K4, TPM4, MGAT4B, FJX1, FERMT2, GOLM1, DNPH1, FTH1, FHOD3, RPS10, CPXM1, PALLD, NPTX2, BOC, JUN, EMP3, RPS29, TMPO, NKAIN4, NDN, LEFTY1, ATP2B4, APLP2, CCDC88A, TGIF1, MDFI, SYDE2, DPYSL2, H1-2, SCUBE3, CAP2, ZBTB20, SSC5D, CELF2, CRABP1, IGFBP7, RND2, DYRK2, KANK2, IFI27L2, FMR1, SAMD1, NYNRIN, RPL13A, DDAH1, NHERF1, LRRN3, TPI1, COL3A1, MXRA5, MFAP4, TPBG, PRDX6, USP9X, CCDC80, ZC3H13, LTBP1, STK38L, PDGFA, KDM5B, FIBIN, EYA1, TUBA1A, ELK3, PDZD2, HSPB1, CNN3, AHI1, CALM1, NOTCH3, CHCHD10, CDK14, CXXC4, URI1, MRLN, SULF1, MMP2, TTYH1, ID1, NCOR2, SLC25A5, TCF4, FEZ1, SOX2, TMEM167A, ASH1L, ANKRD50, NES, ZNF462, PEG10, NCAM1, PDGFC, RBFOX2, YBX3, DEK, FLNA, IGFBP5, MT-CO3, BCAT1, RPS27L, ID4, TCF12, MYL9, MAGED2, S100A11, KCNE5, DLC1, MT-ATP6, EPHB2, SFRP1, KIF26B, ROBO1, ADGRG2, BCL11B, MID1, VEGFB, ASAP2, HOXB7, TUBA1B, BEX2, FOXP4, IL1RAPL1, PRDX1, LIMS1, ACTA2, ID3, PARM1, TYMS, FAT4, SYT6, FAT3, PRCP, NGFR, TMEM87B, SNRPN, BEX1, ACAT2, CD81, BTRC, ARL4C, APOE, PPIB, F2R, RUNX1, COTL1, VIM, IGF2BP1, CXXC5, KDM6B, MSX2, TKT, KTN1, LRIG3, PDLIM7, NR2F2, CCNY, PHLDB2, CLU, SEMA6A, RPL31, EMILIN1, TOP1, EFNB3, SERTAD2, SERPINH1, PGRMC1, ZNF827, HES1, PAM, IFITM3, CCNG2, HES4, PLS3, RPL10A, S100A6, RPS26, AFDN, LEFTY2, UACA, FRMD4A

Column: 42003_2022_4264_MOESM3_ESM.xlsx-Early_Nephron_Progenitor-Unnamed_0
Caption: renal disease. To generate kidney organoids to model TGFβ responses, we adapted the protocol of**1**  Supplementary Data 1
Genes (552): CUL3, ZEB1, LGALS1, ERGIC3, BBX, RPS5, TUBB2B, USP22, GOLIM4, NQO2, TMEM9, MAP1B, CHD3, SPATS2L, RSPO3, TMCO1, GOLGA2, HLA-A, CUL4B, CLSTN1, IARS2, GPX7, MRC2, CKB, TRAM1, PHAX, CDH2, MAT2A, ERP44, NUDT3, DDOST, RFX4, ATP1B3, COL4A2, APLP2, RPL6, PEX2, MEST, ARHGAP35, SCAF11, SDF4, TMEM59, TMED4, EVA1B, PCMT1, AKAP12, AEBP1, PAM, CCND1, FUCA2, RBP1, GPAA1, CREBBP, ACIN1, EXTL2, CAST, SPARC, ZNF462, CCS, SLC38A1, TOP2A, LSM4, CCDC80, SC5D, LARP7, TRIL, CD63, TTC3, MT-ND3, ZYX, EFNB1, PCSK1N, SOX2, IGFBP5, APP, MXRA8, GAP43, LSAMP, TMED9, SCRN1, NAT14, APLP1, CYBA, MTIF3, ATP6AP2, PRXL2A, TMEM18, RAB11B, PNRC1, DDR1, GOLM1, G3BP2, CPXM1, RBMX2, SMS, SERPINH1, PTBP1, SERINC2, MAGED1, FJX1, FRZB, ZCCHC3, SURF4, RAI14, LMAN2, CCDC90B, BOC, CDO1, PLGRKT, CD99, GAPDH, ZNRF3, MAGEH1, EMC6, RRBP1, TMEM47, PABPN1, MACROH2A2, STT3B, PRKCSH, RAB10, C1orf54, IPO7, JAM3, TIMP2, ISCU, APCDD1, TTC1, RTN3, MBTPS1, CDV3, CHD6, NLRP1, HECTD1, TRMT10C, ERG28, AP1S2, FAT3, EMP2, DHRS7, DNAJC1, MIDN, PIR, BCL7A, MAP7D1, CALR, MT-CO2, SPIN1, MPZL1, ATP2B1, TSHZ2, OSBPL8, CLTC, DYNC1LI1, PYURF, EIF2AK4, STARD3NL, CCNY, SESN3, H4C3, ZFP36L1, FAM89B, ERLEC1, TMEM106B, XPO1, SUPT4H1, CPE, FKBP8, SQLE, YTHDF2, DNAJC15, PTTG1IP, TM7SF2, FNDC3A, SRSF5, PXDN, PGRMC2, RBBP4, PDLIM4, CTHRC1, KDELR1, PLAGL1, NHERF1, ZFAND5, INSIG1, HES1, GGH, LY6H, HSPH1, SERPING1, CKAP4, GLI3, COL5A2, TSPAN6, PRPF8, POR, SMC2, IGFBP7, GLG1, CSNK1G2, ZNF638, OXA1L, CTSL, TUBB2A, NEFL, ARID1A, AMOT, MAGED2, SELENOF, ARL4C, TTYH1, ANKRD17, NDUFS3, CYB5R3, DPM3, ATP6V1E1, ZFHX4, GLT8D1, COL1A1, GALNT1, PSAP, APH1A, COL6A3, SVIL, RER1, PDIA6, MANF, VCAN, RPS26, BRD2, TERF1, MT-CO1, LAMP1, EFNB2, BCAP31, SMARCA4, SAT1, RTN4, LTBP4, ATP6V0B, NCOA1, PPIL4, BST2, RND2, GJA1, KAT6A, VAT1, PTN, PTPRF, HMGCR, HSP90B1, TMEM147, ITSN1, RHOBTB3, RPL8, DBN1, MSMO1, NUCB2, YIPF6, ITM2B, CRABP1, LSM14A, RDX, VIRMA, POLR2A, RPN2, TET1, TM9SF2, RABAC1, SPTBN1, PDIA3, SPCS3, TCF12, FADS2, NKAIN4, KMT2A, BAZ1A, AKAP13, KIDINS220, RAB14, FAM32A, COL1A2, ACSL3, PRMT2, CHCHD1, ITM2C, PURB, MT-ND1, SYNRG, YIF1A, SPTAN1, APMAP, GLUL, BCLAF1, CNPY2, MYO10, TMED10, DZIP1, SLC25A5, RPS3, ZFR, MPLKIP, RCN2, NES, COL4A5, PSMD10, GPR161, HACD3, HSD17B12, CHD4, EIF4G3, MPHOSPH8, TUBA1A, ARL6IP5, COPB1, CTBP2, COMT, CD81, MT-ATP6, CHID1, FGFBP3, SPCS2, APOE, PDIA4, YIPF3, MDFI, NEFM, NDFIP1, CLPTM1L, SAMD1, C1QTNF4, MT-ND4, SNRPN, TPBG, COPA, MIA3, G6PC3, FKBP2, NFIA, GNAI2, UBE2L6, TENM3, MSX1, CRIP2, ORMDL1, CDC34, TMEM132A, RPL36A, GPC3, JMJD1C, ZNF770, IGDCC3, WBP4, TRIM24, RPS18, VCL, DMAC1, NOTCH3, EIF2S3, PUM1, H1-2, ID4, RPS8, PRDX4, TCERG1, MT-CO3, MAN1A2, EMC10, LAPTM4B, SCD, DDIT4, SELENOM, TUBA1B, MSN, P4HB, SMC6, HNRNPUL1, MAP1A, SLC39A7, SBK1, ATP6V0E1, SNX17, WDR82, FAT1, NELL2, SMCHD1, TXNIP, KPNA2, TXNDC12, BCAT1, PRCP, ACVR2B, GTF2F2, EVI5, COL3A1, SMARCD1, GAS1, NBAS, TMF1, SEMA6A, BMPR2, SMARCC2, TCF7L1, POLR2K, ZNF618, UQCRC1, LOXL1, MIMS2, RNF187, DARS1, RPS24, RNF130, TMBIM6, FAF2, YES1, ATRAID, DNAJB14, SEC61A1, FZD3, SLC75A1, PTPRA, CXXC5, ID3, DNTTIP2, CMTM6, SLK, COL2A1, PPIB, OS9, EIF4G1, DHCR24, FTL, EMP3, XPC, SLC25A13, HSPA5, SND1, SUCO, LYPD1, ID1, COL6A2, SSR4, GRN, CD320, MDK, AUP1, SCP2, BEX1, TMEM123, SLC22A17, USP33, ZNF106, NOP56, MARCKS, PHF14, GANAB, EI24, SDK2, EPB41, CALD1, SLC39A6, WNK1, SDF2, VAMP5, CD276, ARMCX3, SEC63, KDM5A, ERGIC1, ITGB1, LARS1, BSG, DDX42, IGFBP2, TMEM179B, RALGPS2, TSPAN3, PPP4R2, LRPPRC, PCOLCE, VGLL4, MLEC, SFRP1, TLN1, EFNB3, HTRA1, EFHD1, SEC31A, EMC4, DDX1, LRPAP1, SFRP2, GSTP1, TPGS1, RPL32, PMEPA1, SINHCAF, H2AZ1, SERINC1, HYAL2, RPS7, RPL12, EIF2AK2, SLC39A1, ATF6, ZIC2, CTDSP2, AP3D1, TMEM208, CITED2, ISYNA1, ADD3, MCFD2, UBTD2, RPS3A, GSTA4, NEO1, HCFC1, PLS3, COL18A1, RPL14, ID2, IRF2BPL, MGST3, RCN1, PLTP, PLPPR3, MSX2, TMEM50A, TIMP1, TM9SF3, RPS15A, PON2, ATP1B1, LBR, FSTL1, CHD8, TMED2, ZNHIT1, TMEM167A, RPL31, FYN, CNN2, PGRMC1, REEP5, PDGFC, FKBP10, ERGIC2, CNTNAP2, PBRM1, ATP6V0D1, EMC7

Column: 42003_2022_4264_MOESM3_ESM.xlsx-Glial_Progenitor-Unnamed_0
Caption: renal disease. To generate kidney organoids to model TGFβ responses, we adapted the protocol of**1**  Supplementary Data 1
Genes (380): SERBP1, H2AZ1, TPPP3, H1-10, FJX1, SAT1, TKT, TMEM97, CCDC167, SH3BGRL3, PAICS, CPE, AMOT, CNTNAP2, OLIG3, MSX1, CENPV, BOC, LAPTM4A, CTNND2, TFDP2, CNBP, MYL9, ANP32E, SYNE2, ITM2C, IGFBP7, NOTCH1, ZIC2, GAPDH, CETN2, H3-3B, BTG3, FADS2, CBX1, RND2, PCNA, DUSP4, EIF4EBP1, TPM1, RNF130, TUBB2B, NEFL, CCDC160, ANP32B, COL2A1, CD24, RBFOX2, SPHK1, ITM2B, GNAS, FTL, PSAT1, HELLS, COL6A2, SEMA6A, NUSAP1, PCOLCE, SNRPB, GINS2, BEX3, SPARC, RBMX, PCDH18, NCKAP5, ITGB1, RBMS1, GLO1, GDF10, PCSK1N, NELL2, MARCKS, ATP2B1, SINHCAF, NKAIN4, ZFHX3, COX5A, FRZB, RNF175, PRKDC, GAS1, MAD2L1, CCNB2, MYEF2, TMEM47, ATP1B1, CRABP1, CCT5, ARL4C, CSPG5, MMAB, APLP2, PCBP4, DPYSL2, ERG28, PRXL2A, ELOVL6, SSRP1, NES, RANBP1, EML4, RALGPS2, SNRPD1, LRRN1, PGRMC1, GAP43, TIMELESS, COL6A3, PHLDA1, NKD1, CKS1B, PPM1G, RARRES2, ADGRG1, DTX4, SOX4, EPHA7, HMGCR, TUBA1B, SFRP1, PHGDH, ASXL3, EZH2, JAKMIP2, PLEKHA5, MKI67, APOE, TCF4, KIF1B, CHD7, SNRPE, EBP, CCND1, TMSB10, YBX1, UBE2S, CKS2, TCEAL9, DEK, COL6A1, LRP2, BASP1, TMPO, DCC, DSTN, UBE2I, RFX4, LOXL1, MSMO1, ASRGL1, PDGFC, TUBB4B, DBI, PLS3, RHBDL3, RAN, PDLIM4, SQLE, CARHSP1, MYL6, KRT10, GOLIM4, MCM4, RAB33A, SCD, SFRP2, CDC20, PTPRZ1, RPA3, HMGB3, FDPS, FASN, CDCA7L, FSTL1, CTNNAL1, NFIA, SNRPF, TPM2, IMPA2, DKC1, MLLT3, SOX9, HMGA1, CDKN1C, PMEPA1, GPC3, CD63, EMC10, HSPD1, S100A6, GNAI2, DRAXIN, ACAT2, SVIL, IGDCC3, ADISSP, IFITM3, H1-2, NUCKS1, GRID2, ENY2, HES5, MT-ND1, HMGCS1, RPL36A, MRC2, KIF21A, CCNB1, MACROH2A1, IDI1, SLC25A1, HES4, BMPR2, TOX3, CCT6A, TTC3, CD81, MYL12A, TRIL, PSIP1, FKBP3, YWHAE, HSPB1, DHCR24, COL1A1, RAD21, HNRNPH3, MSH6, HES6, DCLK2, FEZ1, ENOX2, GYPC, RRBP1, PARP1, MCM6, FADS1, SIX1, PTN, IRX3, CDH2, PALLD, PRTG, TPBG, PDE1A, COL3A1, TUBA1C, TIMP2, SERPINH1, SRSF2, DLGAP5, LYPD1, NQO2, KNOP1, HES1, TYMS, EPS8, ID3, DAAM1, FZD3, PDPN, HNRNPAB, TSPAN18, KPNA2, NCAM1, SOX2, HABP4, MCM3, RABL6, FGFBP3, NR2F2, MXD4, NUCLEOLIN, ATP1B3, SFPQ, SOX3, APP, GPX4, PNRC1, LRIG3, CDC25B, HSP90AA1, RGCC, PLAGL1, IDH1, COL1A2, LMO4, PXDN, MCM7, SC5D, SEC61B, PPA1, SCTR, TSC22D3, TMSB15A, NLRP1, ATOX1, LMNB1, OPRK1, HNRNPU, RSPO3, PFDN5, GMNN, IPO5, ACLY, MARCKSL1, PEG10, CSRNP3, SNRPG, APEX1, EDNRB, CENPH, TOP2A, HNRNPD, CYBA, RHOC, NEFM, CLSPN, TTYH1, WNT3, WNT4, CA14, TXNIP, CENPF, ID4, LGALS1, PTPN13, SELENOW, ID1, CDH6, SPATS2L, LY6H, S100A11, AP1S2, LBR, FDFT1, QKI, FZD10, ARL4A, SRSF7, COL14A1, HOXB7, CKB, CENPE, BST2, POU3F2, MT-ND3, SHC3, LSM4, ROBO1, TPX2, PTMS, BIRC5, BTG1, SET, H2AX, NASP, HMGB2, MAGED2, CDCA7, TPT1, DPYSL5, BEX2, H4C3, SESN3, PEBP1, ODC1, CRB2, IGFBP5, TUBA1A, PTTG1, ABAT, COTL1, DTD1, PPP1R14B, DCX, PKDCC, CHD3, UBE2C, HLA-C

Column: 42003_2022_4264_MOESM3_ESM.xlsx-Kidney_Progenitor_1-Unnamed_0
Caption: renal disease. To generate kidney organoids to model TGFβ responses, we adapted the protocol of**1**  Supplementary Data 1
Genes (400): BEX2, LYPD1, BCL7A, ADAMTS3, ROBO1, ARL4C, H1-2, PTMA, IGDCC3, JPT1, MT-ND3, HMGN3, SYNE2, SFPQ, HSPB1, PCOLCE, HNRNPAB, ADCY2, EIF4A1, SMS, CLSPN, FZD2, LY6H, IFI6, SNRPD1, H4C3, ACSL3, DACH1, SUCO, FAM181B, LDHA, SUB1, TMPO, TCF4, YBX3, GAS1, PLTP, PKM, COL1A2, ODC1, DAAM1, ADD3, AP1S2, MT-CO1, YBX1, STMN1, TPM4, COL2A1, BASP1, ISYNA1, CBX5, GNB1, SLC38A1, CENPF, BMP7, EZH2, MDK, ID2, TNPO1, TMEM132C, COMMD6, S100A11, BTG1, SDK2, PLS3, TMED9, PLEKHA5, TUBB2B, TMEM163, CDK6, ALDH1A2, BZW2, FSCN1, TUBB, ACTG1, PEG10, TMSB10, ACAT2, CALM1, RBMX, LMNB1, CHD3, DYNC1H1, PBRM1, CRABP2, IDI1, LOXL1, HMGB1, FZD3, RSPO3, FEZ1, CCDC160, PCSK1N, MGAT4B, IRF2BPL, TSPAN3, FDPS, BEX1, SRP14, FRZB, SFRP1, FLNA, HLA-A, TMSB15A, PHLDA1, TPBG, EIF3A, MAP1B, LIX1, RAB3B, VCAN, IDH2, DYNC1LI1, ENAH, ENC1, CEP170, SERPING1, TCEAL2, CTNNA1, BIRC5, GLIS3, GDF10, TMEM97, TOP2A, NCOR2, ACTC1, NELL2, SLC22A17, TSPAN2, FASN, MXRA5, RSPO1, HES6, CCDC80, KDM1A, ZFP36L1, HMGCR, PRDX1, PABPC4, ID3, HNRNPU, PON2, EFNB2, TRIL, CENPV, CSRP2, MSX1, PCBP4, UNC5C, MLLT11, H2AZ1, COL4A1, WLS, FOXP1, LRRN2, NDN, MAL, APCDD1, IGFBP2, ID1, CDKN1C, MAF, CYBA, TLE4, PGLS, RANBP1, GGH, TGFBI, PERP, IGFBP5, FADS2, LIMA1, CBX3, SIL1, FADS1, BAZ1B, BCAT1, SOX2, WSCD2, MSX2, SOX4, STK26, SEMA3A, CLSTN3, ID4, NLRP1, SLIT1, CCND1, MCUB, NKAIN4, TUBB4B, TM7SF2, LSAMP, LGALS1, RDH10, KIF20B, CITED2, IER2, KRT18, PAFAH1B3, TYMS, UACA, HMGCS1, CCDC88A, LRIG3, CKAP5, ANXA2, HINT1, RIPPLY3, CPVL, TMSB4X, FSTL1, ACTB, HMGB2, LGALS3BP, COL1A1, UBE2S, GDF7, FBL, RFX3, DSP, COL14A1, CCT6A, KDELR1, TMEM47, DCX, SPTBN1, PSAP, PALLD, PLAGL1, SAT1, CRABP1, CNTNAP2, COL4A2, INSIG1, AEBP1, CKB, PPP1R14B, TPM1, PPA1, IFITM3, FARP1, CCS, CELF2, LRRC4, SH3BGRL3, ZIC4, PMEPA1, ACLY, IFI27L2, ADGRV1, PRCP, ATRAID, IGFBP7, NT5DC2, SRSF7, EZR, MRPS6, VAMP5, ZNRF3, DCC, NDUFC1, NES, OST4, HEG1, COLEC12, TULP4, SPARCL1, APOE, TLE5, APLP2, PPIC, CD81, TKT, ZIC2, TLE1, SMARCC1, GAP43, VDAC2, PDLIM4, TPX2, CALD1, CENPU, IGF2BP1, FABP7, APLP1, SLC25A6, ITSN1, CKS2, KPNA2, TCEAL7, NME3, CYCS, SPCS1, ZIC5, YWHAG, FAT3, TTYH1, COL4A6, ITM2C, NCAM1, DNPH1, CCND2, SMC4, SPATS2L, RAI14, DMD, HTRA1, EFHD1, RFX4, CDH6, EFNB3, WFIKKN1, PKDCC, ZEB1, HMGA1, COL6A3, NEFM, SCD, PFN1, MAD2L1, PTN, COX5A, MYL12A, MYH10, GOLM1, SELENOW, PFDN5, TPM2, MAP4K4, RBM3, SHC3, EEF1B2, CNN2, PTTG1, BAZ1A, LMO4, MT-CO3, XRCC5, FST, HES1, PAM, ENO1, TMEM65, SELENOP, HDAC2, EIF4EBP1, HEBP1, SYNCRIP, CLU, SPRY2, BOC, COL4A5, PDGFC, HMGB3, NFIA, NICOL1, HSPA5, CNN3, NENF, RBP1, SIX1, CD24, DBN1, EML4, C1QTNF4, TRIM24, SCP2, CDH11, CCT5, RBFOX2, OAF, UQCRH, RPS2, ACTN3, HMGA2, MEX3A, MACF1, AIF1, SOX11, FGF12, CD63, EPB41, RTN4, ZFHX3, ATP6AP2, COL3A1, RPL36A, SMOC1, FDFT1, LAPTM4A, TMEM106C, MMRN1, CDO1, DBI, MEIS3, NECAB2, NHERF1, CSRNP3, GPC3

Column: 42003_2022_4264_MOESM3_ESM.xlsx-Kidney_Progenitor_2-Unnamed_0
Caption: renal disease. To generate kidney organoids to model TGFβ responses, we adapted the protocol of**1**  Supplementary Data 1
Genes (481): PRMT2, HMGB2, GOLIM4, SLC22A17, RPS5, MYL6, IGFBP7, TUBB2B, CLU, RPLP0, NAT14, PLS3, STMN1, SMC3, CENPF, CYCS, TLE4, SLIT2, PAM, SKA2, COL1A1, RSPO3, RBFOX2, TCEAL2, GNAS, FBL, CRB2, TUBB4B, SRP14, BEX1, MSX1, RPL18A, HSPA8, TUBA1A, MAGED1, BIN1, TMEM106B, TYMS, CDK4, LGALS1, HMGCR, IRF2BPL, ACTB, XRCC6, INSIG1, PLPPR3, PDIA3, LIX1, UBTF, SMARCC1, NLRP1, AP1S2, WNT4, CKS1B, DYNC1LI1, APEX1, LRIG3, RAB3B, SESN3, MMRN1, SOX11, PEBP1, EFNB3, TRIM24, ATP2B1, SMOC1, DBN1, CSRNP3, FSTL1, HNRNPD, CCND2, SCG2, PEA15, PGK1, EFNB2, DHX40, LRRN2, ANP32B, RPS27, ID4, DCX, SMYD3, PFN1, TRIL, ENO1, TMEM132C, DEK, MAF, TMPO, BAZ1B, CENPU, PAFAH1B3, PCSK1N, FAT3, VCAN, CKAP5, ID1, NENF, GRIN2C, BZW2, KIF21A, RAB31, COL18A1, ATP5MC2, COL1A2, PSAP, HTRA1, DNMT1, ILF2, DMD, SPATS2L, RANBP1, EEF1B2, CKB, PHLDA1, TMSB4X, NTM, MAP4K4, YBX1, SOST, CCDC88A, UBXN4, IGF2BP1, H2AX, RSPO1, ADAMTS2, HSPA5, MCM7, SLC16A2, ISYNA1, TLE1, NPAS3, FGF12, CCT2, NDN, IGFBP2, COTL1, GRN, ELN, APCDD1, PTMA, BTG1, FABP7, APP, RPA3, NFIA, GINS2, USP1, NT5DC2, PTPN14, GDF7, TOMM7, ID2, NDUFA6, FASN, VAT1, TUBA1B, CYC1, HNRNPH3, NAP1L1, ENC1, RAN, EZH2, RPSA, NKAIN1, COL4A2, CXCR4, ITM2C, NALF1, TTYH1, PON2, SNRPF, HSPD1, HELLS, RRM1, CBX5, CCT7, SDK2, ATP5F1B, CENPV, ZC2HC1A, APLP2, MT-ND3, PCOLCE, GAPDH, NR2F1, ZIC2, ATAD5, PPIC, GLIS3, FZD2, GMNN, ALDH1A2, GJA1, DUT, XRCC5, RPL8, IDS, C1orf122, BCL7A, PTPRZ1, LAPTM4A, ATP6AP2, NR2F2, H4C3, EPB41, ITSN1, IDH2, BIRC5, BCAT1, HMGA2, PERP, AIFM1, TPX2, ZNF521, TPM1, CENPH, TBCB, CRIP2, PTN, NEFL, PPP1R14B, RHOBTB3, BAZ1A, PRDX1, GOLM1, ROBO1, CALM1, PCBP4, YBX3, FAM181B, TPBG, MXRA5, HMGA1, FTH1, PLAGL1, MLLT11, CXXC4, LRRC4, CNN2, SYNE2, CEMIP2, GAS1, SMS, CDO1, RPL14, SH3BP4, PCBP1, SMC2, CDK6, TXN, DYNC1H1, ATP1B1, CCT6A, LYPD1, LY6H, SIX1, PEG10, TMEM65, EIF4EBP1, PBRM1, PDGFC, RCN2, GAP43, DCXR, TTC3, PKDCC, COMMD6, EMP2, MYL12A, CDH6, COX5A, CSRP2, HLA-A, EML4, MEST, PLTP, CETN2, ACLY, CTHRC1, PDCD5, ZIC4, MRC2, RIPPLY3, HDAC2, NELL2, SELENOW, RPL36AL, NEO1, SOX2, BEX2, NKD1, PCNA, PPA1, MRPS15, CCT5, KIF20B, GOLGB1, MDH2, NCAM1, FADS1, SNRPD1, FDPS, IGFBP5, FDFT1, DACH1, TMED9, SCD, UBE2S, CLSTN1, SRSF7, TPM2, SLC25A5, SEMA3A, IER2, FRZB, MCFD2, RBP1, MT-ATP6, WNT3, TPM4, NKD2, CKS2, MAGI2, LGALS3BP, CRABP1, ACAT2, TPPP3, ANP32A, TMSB10, SELENOP, MSX2, COL2A1, ARL4C, SFRP1, COL9A2, HMGCS1, MEIS3, IGDCC3, AKR1B1, NOTCH3, TSPAN2, MCM3, FZD3, MAL, RAI14, TMED10, PALLD, UNC5C, ACTG1, CLSTN3, TSPAN3, AFF3, S100A11, SLC38A1, DSP, TUBB, SPARCL1, RFX3, DCC, COL4A6, CAMTA1, CHD6, SH3BGRL3, COL3A1, PRCP, FOXP1, FJX1, FSIP2, TCEAL7, EFHD1, WSCD2, NTRK2, SUCO, GNAI2, SFPQ, CBX3, HNRNPAB, PLEKHA5, CRABP2, LRRC4B, CNTNAP2, RAMP1, SRM, UQCC2, CCDC80, RHOU, RFX4, PTTG1, IDI1, CLIC1, RPS2, NUDT1, LDHB, NICOL1, TMEM97, ZFP36L2, CANX, EIF5A, KDELR1, COLEC12, PPDPF, UQCRH, RPL10, ZNRF3, TMEM47, HMGB3, CCND1, TLE5, DBI, ADAMTS3, COL6A3, TKT, CD63, GTF3A, HSP90B1, LMNB1, AKAP12, FGFBP3, BMP7, LSM5, HES1, MYH10, SERINC2, H1-2, PMEPA1, ADCY2, JPT1, TMSB15A, KPNA2, NES, PDLIM4, VAMP5, ZFHX3, HSP90AA1, MAD2L1, SNRPB, RPS18, MEX3A, TCEAL4, NDUFB8, EIF4A1, HES6, SQLE, APLP1, COL4A5, CD24, RTN4, SMC4, GRIN2A, GPC3, SOX4, CALD1, H2AZ1, OAF, WLS, RPL13A, BASP1, SHC3, RRAGD, CENPW, PREX1, RPL27A, ZIC5, PRDX4, ADGRV1, ODC1, TOP2A, HMGB1, CXXC5, AEBP1, CCNB1IP1, CITED2, TRIM28, MT-ATP8, IFI27L2, COL4A1, DAAM1, NHERF1, NASP, NUCKS1

Column: 42003_2022_4264_MOESM3_ESM.xlsx-Melanocyte-Unnamed_0
Caption: renal disease. To generate kidney organoids to model TGFβ responses, we adapted the protocol of**1**  Supplementary Data 1
Genes (608): SEC62, AIF1L, BCAT1, TSC22D3, ZFHX4, GULP1, CBX1, LAMTOR2, PTPRZ1, ATP2B1, CTXN1, MMP2, SPATS2L, PLEKHA4, RAP2B, CDH19, MIMS2, BCHE, HMCN1, SOX11, MOXD1, RBFOX2, FZD3, PEX2, ZMYND8, ITGAV, PARVA, PTN, SLC22A17, SEMA3C, PLAT, COL3A1, DLC1, PTGES3, TM7SF2, PRDX1, SPTBN1, TMEM97, DDAH2, DCC, ZNF106, AFF3, HMGCS1, PKM, ADAMTS15, PGRMC1, ADAM12, INPP4B, ACSL3, TBC1D16, HMGB1, RALGPS2, TTC3, RHOB, SASH1, RPS3A, PCDH7, LGALS1, CFL2, COL1A2, NIFK, MBOAT2, MPG, KDELR1, PEG10, DACH1, ZFHX3, TMSB15A, CDC42SE1, BOC, PDGFC, EEA1, MMP17, INKA1, RPS3, S100B, RPS18, PSIP1, PABPC1, TUBB4A, ERH, CDO1, SQLE, TOP2A, RPL19, FRZB, ZC3H13, TMPO, HMGB3, MACROH2A2, KAT7, RPS6KA5, PLP1, GAS2L3, BZW2, SOX10, ARRDC3, FBXO7, LAMC1, FBN2, TPBG, CUEDC2, ITGA6, PCSK1N, MT-ND3, PHB2, LPP, CLCN7, ATP5MC2, ARHGDIB, PTMS, CERT1, TIMP2, KLHL24, RPL6, LPGAT1, RPL23, CYBA, IGFBP2, FJX1, LY6H, TOMM7, HLA-A, RTN4, RXRG, OXA1L, MT-ND5, RPS12, HMGB2, HNRNPDL, CKB, GAS7, DBI, FSTL1, DHCR24, TJP1, ANXA5, ACTG1, MOSPD1, SLC7A8, RPL22L1, TYRP1, GLUL, PSMB6, NKD1, DPYSL2, HMGCR, EEF1A1, UQCRB, MAP1A, CNTNAP2, GYG2, RPS28, RPL37A, RPS9, SKP1, ZNRF3, TRPM1, PRSS56, RPS13, CRIP2, MEST, EPS8, IRF2BPL, ITGA4, SNRPF, ARL3, KIT, MYL9, HES4, EIF2S3, NES, EIF3K, CNN3, MRPS6, CHCHD6, CLU, MORF4L1, COL18A1, APP, RHOC, PRXL2A, RPS2, GNG5, ADSS2, UBE2O, PLS3, APLP2, NAP1L1, RPL36, INSIG1, PALLD, DEK, ENOX2, CDK4, RPLP0, SNCA, TRIM24, CLEC11A, CRABP2, ASAP1, STX7, TMEM47, PPFIBP1, SECISBP2L, RPS19, RPL18A, TUBA1A, EIF3L, ITPRID2, LNP1, COL2A1, NEFL, COL5A2, TUBB, ADGRG6, NCAM1, DCT, NSG1, RPS4X, TPM1, IRS2, PNRC1, IFITM3, ZKSCAN1, SPRY2, EFNB3, FTH1, RANBP1, DIP2B, HNMT, QKI, EFNB1, FDFT1, NLRP1, RPS6, GJA1, EFNB2, MID1IP1, CSRP2, ARL4C, SC5D, HEBP1, CNP, POU3F2, NPR3, ST13, CDK2, SELENOM, LITAF, QPCT, EIF4A1, ID1, CD24, ECEL1, TMSB4X, ZEB1, SINHCAF, SMS, LMAN1, SCARB2, MPZ, MLLT11, WWTR1, NHERF1, TOMM20, GNAI2, PLXNA1, ID3, SCD, RPS7, HES6, DAAM1, PMEL, FADS1, SRSF7, NELL2, CARHSP1, PXN, COX4I1, LRPAP1, NASP, BEX3, RAB32, RPL18, ZEB2, ANXA11, INSC, TMEM132A, VIM, SELENOW, SOX5, RPS20, SPAG9, HMGN3, RPL31, IQGAP1, GSTO1, TPPP3, THSD7A, CRYL1, SAT1, DSP, RPL10A, PSME1, HAS2, PLOD3, MORF4L2, RPS27A, ADGRG2, RPSA, HNRNPH3, HSPA5, JPT1, POSTN, DUSP23, GSN, ELF1, MSX1, SOX2, SRRM2, AEBP1, TSC22D2, PTGDS, CAV1, CAP1, HMGA1, NDUFS8, NID1, TPT1, CRTAP, ARL6IP5, FOXD3, GPC3, ABRACL, RPL22, VAMP5, MYL6B, MCC, AFDN, TRIL, PIK3R1, RPS8, GNPTAB, BTG1, HMG20B, GRK3, RPL28, FZD2, SLC25A6, TPM2, EDNRB, FTL, SH3KBP1, RPS29, RCN2, RPS23, RAI14, AOPEP, GAS1, RPL13, LAMB1, BCORL1, UBA52, ARHGAP42, COTL1, LYPD1, IGFBP5, COL4A5, CNN2, APLP1, TCEAL7, RPL7A, EMP2, MRC2, CELF2, PHACTR3, APCDD1, HSPG2, SNRPN, RPL37, ASAH1, CHP1, RPL12, PCBP2, RAB38, OCIAD2, FOXO3, FHL1, SLC25A13, TNPO1, QPRT, COL1A1, RND2, ARID1B, HMGN1, RPL10, ZNF521, ACAT2, FOXP1, NIT2, MEGF9, ARHGEF3, TKT, CLCN5, ODC1, SNAI2, ABCC2, MARCKS, PRMT1, SIGIRR, SUCO, H1-10, RPL32, HTRA1, DYNLL1, CDKN1C, ADAM10, TXN, SSR4, UCHL1, RPL3, RSPO3, SRP14, MAP1B, CKAP4, TCF4, RAB7A, BACE2, IDI1, CENPV, TLE1, COL6A3, RPL7, SFRP2, NOTCH3, APBA2, CD63, UBE2H, MLEC, FDPS, DBN1, CNPY2, FAT1, ACP5, EIF4B, SOX4, TXNIP, FSCN1, PRAG1, KIF1B, BST2, UACA, ZIC2, VCAN, TUBB2B, NKAIN4, DDR1, SLC25A5, SOCS6, RPL9, H3-3B, CAV2, CPE, HOXA9, MYO1B, UBC, BBX, ITM2B, PHACTR1, NDN, ATP1B1, FABP5, PDCD4, EIF3D, ID2, PMEPA1, FRMD6, UBL3, PPP1R14B, LMO4, GAP43, SELENBP1, GOLIM4, KDM5B, RPL29, HMGA2, GOLM1, SDCBP, LSAMP, TMEM65, MYL6, PMP22, CDH6, MITF, SESN3, TUBA1B, NR2F1, DYNLT1, EZR, RACK1, ERBIN, CCND1, RPL5, HES1, PCOLCE, EEF1B2, MSMO1, TFAP2B, PLAGL1, HTATSF1, DCX, MT-ATP8, FMN1, MYO10, RPL4, RCN1, ENAH, PSMB4, S100A10, SLC38A1, SERPINF1, EFHD1, TUBB4B, ENPP2, SIX1, SLC3A2, HNRNPD, NOP53, CCND2, RPLP1, PAM, MYO5A, TUBB2A, IFI16, MLANA, DNAJC1, CTHRC1, ZFAND5, RHOQ, AKR1A1, AKAP12, GPR143, LDHB, RAB27A, DDIT4, MSRB2, PTMA, PAX3, FAT3, SUPT4H1, SEC11C, RPS25, BTG3, RAB13, MXD4, MACROH2A1, MSN, AKAP9, PLPPR3, DPP7, H4C3, BEX2, RPL38, MAP3K11, NFIA, VAT1, GRID2, GYPC, MSX2, OSBPL1A, GPSM3, BEX1, EEF2, RFX4, TSPO, LRIG3, BASP1, IFI27L2, NOVA1, MDK, APOE, TCEAL5, DST, SLFN5, JUND, FNBP1L, GLO1, EPB41, TENM3, ETS1, KIF21A, NEFM, FADS2, UBXN2A, TSN, BCAN, TLE4, CDH2, ROBO1, SH3BGRL3, CRABP1, CALR, TMEM215, COL11A2, L1TD1, RPL13A, MYEF2
